Paper: PMC11213886
Source: Rummagene, which extracts columns of genes from supplementary tables. Genes are given as human symbols even where the study used another organism, and not in the table's order.

Column: 41598_2024_65303_MOESM2_ESM.xlsx-Supplementary_XP-EHH__Table_7-Unnamed_4
Genes (159): ABI1, ABLIM1, ABLIM2, ADAMTS5, AMIGO2, ANKRD44, ARHGAP29, ASB8, ASTN2, ATP8A1, AUTS2, B3GALNT2, BCL2L11, BPIFB4, C21orf91, CACNB2, CADPS2, CAMK1G, CCDC190, CCDC25, CCDC60, CD1E, CDH7, CHL1, CLN8, CNTN3, COL4A4, COL6A3, CRISPLD2, CSGALNACT1, CTNND2, DCBLD2, DCP1A, DENND6A, DEUP1, DMTF1, DNAJC15, DOK5, DUSP19, DYNLL2, DYSF, ELF5, ELL2, ESR1, ETV3, EYA4, FAM135B, FAM13C, FAM204A, FER1L6, FGF5, FHL2, FKBP9, FLRT2, FOXI3, FZD4, GABRA4, GALNT7, GCC1, GCNT1, GPR55, GSDME, HACE1, HCN1, HEPHL1, HPGD, HS3ST5, HUNK, IGSF11, ISG20, KCNG1, KCNH8, KLF2, KLHL25, LCLAT1, LMO3, LRIG3, MAN2A1, MAPK8, MBOAT1, MEGF10, METTL25, MIS18A, MOGAT1, MYH9, MYO18B, NAMPT, NECTIN3, NEIL3, NMU, OR51B4, PACRGL, PAFAH1B1, PAX5, PCDH15, PHLDA1, PLXDC2, POU2F1, PPP1R12B, PRAG1, PRDM14, PTDSS1, PTPRC, PXYLP1, RAD23B, RIMS2, SALL1, SC5D, SCYL3, SEC24B, SENP6, SGPP2, SI, SLAIN1, SLC16A3, SLC24A3, SLC27A2, SLC34A2, SLC35F1, SLC9A9, SLC9B2, SLIT2, SMARCAD1, SMIM10L1, SMIM36, SNTG1, SP4, ST8SIA2, STAM, STXBP4, SUCLG2, SULF2, SWAP70, SYBU, TBC1D23, TBCK, TEX35, TMCC3, TMEM144, TMEM154, TMEM200A, TNRC6C, TOPBP1, TREM1, TRIM37, TRIM58, TRIO, TRPC7, TRPM3, TTC28, UGT2A2, UNC79, USP38, VSTM5, XIRP2, ZFAT, ZFP90, ZNF25, ZNF622
